Source: Rummagene, which extracts columns of genes from supplementary tables. Genes are given as human symbols even where the study used another organism, and not in the table's order.

Genes (1864): A1BG, A1CF, AADAC, AADAT, AASS, ABAT, ABCA10, ABCA5, ABCA6, ABCA8, ABCA9, ABCB1, ABCB11, ABCB4, ABCB7, ABCC11, ABCC2, ABCC3, ABCC6, ABCC9, ABCD4, ABCG2, ABCG5, ABCG8, ABHD10, ABHD14B, ABHD15, ABHD6, ABLIM3, ABTB3, ACAA1, ACAA2, ACACB, ACAD10, ACAD11, ACAD8, ACADL, ACADM, ACADS, ACADSB, ACAT1, ACAT2, ACBD4, ACE2, ACKR2, ACMSD, ACO1, ACOT1, ACOT12, ACOT13, ACOT2, ACOT4, ACOT6, ACOX1, ACOX2, ACOX3, ACR, ACSF2, ACSL1, ACSL5, ACSM1, ACSM2A, ACSM2B, ACSM3, ACSM5, ACSS2, ACSS3, ACTR3C, ACTRT3, ACVR1C, ACY1, ACY3, ACYP2, ADAMTS17, ADAMTSL4, ADCY1, ADCY10, ADCY9, ADGRA3, ADGRG7, ADGRV1, ADH1A, ADH1B, ADH1C, ADH4, ADH5, ADH6, ADH7, ADHFE1, ADI1, ADIPOR2, ADK, ADRA1A, ADRA1B, ADRA2B, ADRB1, ADRB2, ADSS1, AFF4, AFM, AFMID, AGL, AGMAT, AGMO, AGPAT3, AGT, AGTR1, AGXT, AGXT2, AHSG, AIFM1, AIG1, AK3, AK4, AKAP1, AKAP3, AKR1A1, AKR1C4, AKR1C8, AKR1D1, AKR7A3, AKT2, AKTIP, ALAD, ALAS1, ALB, ALDH1A1, ALDH1B1, ALDH1L1, ALDH2, ALDH3A2, ALDH4A1, ALDH5A1, ALDH6A1, ALDH7A1, ALDH8A1, ALDH9A1, ALDOB, ALDOC, ALG9, ALPL, AMBP, AMDHD1, AMFR, AMN, AMT, AMY2B, ANG, ANGPTL3, ANGPTL4, ANGPTL6, ANKH, ANKRD24, ANKRD35, ANKRD46, ANKS4B, ANO1, ANPEP, ANXA10, ANXA6, ANXA7, AOX1, AP3S2, AP4S1, APBA1, APBB3, APCS, APMAP, APOA1, APOA2, APOA5, APOB, APOC1, APOC2, APOC3, APOC4, APOE, APOF, APOH, APOL1, APOL5, APOL6, APOM, AQP11, AQP7, AQP7B, AQP9, AR, ARG1, ARHGAP35, ARHGEF10L, ARHGEF26, ARHGEF37, ARID3C, ARK2C, ARL4D, ARL6IP1, ARLN, ARMC5, ARPP21, ARRDC4, ARSA, ARSD, ASAH2, ASAH2B, ASB13, ASB4, ASB9, ASCL1, ASGR1, ASGR2, ASL, ASMTL, ASPA, ASPDH, ASS1, ASXL3, ATF5, ATF6, ATF7IP2, ATG2A, ATG4A, ATG4C, ATOH8, ATP2B2, ATP6V0E2, ATPAF1, ATXN3, ATXN7L1, AUH, AUTS2, AVPI1, AVPR1A, AZGP1, BAAT, BAIAP2, BAIAP3, BANP, BBOF1, BBOX1, BCAS2, BCAS3, BCHE, BCKDHB, BCKDK, BCL2L10, BCL2L13, BCO2, BDH1, BDH2, BHMT, BHMT2, BKGD, BLCAP, BLVRB, BMERB1, BNIP3, BOK, BORCS7, BPHL, BSDC1, BTD, BTNL9, C10orf143, C11orf71, C16orf46, C16orf95, C16orf96, C17orf107, C18orf32, C19orf12, C1D, C1R, C1RL, C1S, C1orf115, C1orf21, C2, C2orf42, C2orf72, C3, C3orf85, C4A, C4B, C4BPA, C4BPB, C5, C6, C8A, C8B, C8G, C9, CA13, CA14, CA2, CA4, CA5A, CABLES1, CADM1, CALCOCO2, CALML3, CALML4, CAMK1, CAPN5, CARMIL3, CASP9, CAT, CATSPERE, CBLN3, CBR1, CBR4, CBS, CBX7, CCDC125, CCDC152, CCDC177, CCDC187, CCDC196, CCDC25, CCDC28A, CCDC38, CCDC69, CCDC7, CCDC71L, CCDC90B, CCL14, CCL15, CCL16, CCNG1, CCNY, CCPG1, CCS, CCT6B, CD14, CD1D, CD300LG, CD302, CD81, CDA, CDADC1, CDC14B, CDC37L1, CDH2, CDH23, CDHR5, CDKN1B, CDNF, CDO1, CEACAM1, CECR2, CEP20, CERS4, CES1, CES2, CES3, CES4A, CES5A, CFAP20, CFAP57, CFAP68, CFAP70, CFB, CFH, CFHR1, CFHR2, CFHR3, CFHR4, CFHR5, CFI, CFL2, CGN, CGNL1, CHAD, CHDH, CHN2, CHP1, CHPT1, CHRNA4, CHRNB1, CHTF8, CIAO2A, CIBAR1, CIDEB, CISH, CLCN1, CLCN5, CLDN1, CLDN12, CLDN14, CLDN23, CLMN, CLN5, CLPB, CLPX, CLTRN, CLU, CLXN, CLYBL, CMAS, CMBL, CMPK1, CMTM8, CNDP1, CNDP2, CNGA1, CNIH1, CNKSR2, CNKSR3, CNNM3, CNST, CNTLN, COA7, COBL, COBLL1, COG8, COL18A1, COL5A3, COPS4, COPZ2, COQ10A, COQ10B, COQ5, COQ6, COX15, COX18, COX6A2, CP, CPB2, CPEB3, CPED1, CPN1, CPN2, CPNE6, CPS1, CPT1A, CPT2, CRADD, CRAT, CRBN, CRCP, CREB3L3, CREG1, CREM, CROCC2, CROT, CRPPA, CRY2, CRYL1, CRYM, CRYZ, CSAD, CTCFL, CTH, CTNNA3, CTPS1, CTSF, CTSO, CTXND1, CUL1, CUX2, CWH43, CXADR, CXCL2, CXorf66, CYB5A, CYB5D2, CYP11A1, CYP1A1, CYP1A2, CYP20A1, CYP26A1, CYP27A1, CYP2A13, CYP2A6, CYP2A7, CYP2B6, CYP2C18, CYP2C19, CYP2C8, CYP2C9, CYP2D6, CYP2J2, CYP39A1, CYP3A4, CYP3A43, CYP3A5, CYP3A7, CYP46A1, CYP4A11, CYP4A22, CYP4F11, CYP4F12, CYP4F2, CYP4F3, CYP4V2, CYP4X1, CYP4Z1, CYP7A1, CYP7B1, CYP8B1, CYTH1, DAB1, DAO, DBH, DBT, DCAF11, DCAF6, DCXR, DDAH1, DDC, DDI2, DDO, DDT, DDX24, DDX25, DDX3Y, DECR1, DECR2, DEFB132, DELE1, DEMA1, DENND2C, DEPDC5, DEPDC7, DERA, DEXI, DGAT2, DGCR6L, DGLUCY, DHCR24, DHCR7, DHODH, DHRS1, DHRS12, DHRS3, DHRS4, DHRS4L2, DHTKD1, DHX58, DIAPH1, DIO1, DIPK1A, DIRAS3, DISP1, DLD, DLEC1, DLG2, DLST, DMAC2L, DMGDH, DMRTA1, DNAH6, DNAJA2, DNAJA3, DNAJB9, DNAJC12, DNAJC16, DNAJC19, DNAJC22, DNAJC25, DNAJC28, DNASE1L3, DNMBP, DNMT3L, DORIP1, DPF3, DPP4, DPYS, DSG1, DTD2, DUSP10, DUSP16, DUSP3, DYNLL2, DYNLT3, DYNLT4, EAPP, EBPL, ECH1, ECHDC1, ECHDC2, ECHDC3, ECHS1, ECI2, ECM2, EFHD1, EFNA2, EHHADH, EI24, EID1, EIF2S1, EIF4EBP2, EIF4G1, EIF5, ELAC1, ELFN1, ELL2, ELMO1, ELOA, ELOVL2, ELOVL6, ELP2, ELP3, EMP2, ENDOG, ENO3, ENOSF1, ENPEP, ENPP1, ENPP7, ENTPD5, ENTPD8, EPB41L4B, EPHA1, EPHX1, EPHX2, EPM2A, ERG28, ERGIC1, ERICH3, ERLIN1, ERMAP, ERO1B, ERRFI1, ESD, ESPN, ESR1, ESRP2, ESYT1, ETFA, ETFBKMT, ETFDH, ETFRF1, ETHE1, ETNK2, ETNPPL, EVA1A, EVPLL, EXOC3L4, F10, F11, F12, F13B, F2, F5, F7, F8, F9, FAABTP, FAAH, FABP1, FADS6, FAH, FAHD1, FAHD2A, FAM114A1, FAM117A, FAM13A, FAM149A, FAM151A, FAM177A1, FAM184A, FAM185A, FAM186B, FAM20A, FAM20C, FAM227B, FAM47E, FAM76A, FAM9B, FANCC, FAS, FASN, FAXDC2, FBLN7, FBP1, FBXO15, FBXO25, FBXO33, FBXO48, FBXO7, FCAMR, FCGRT, FDX1, FECH, FETUB, FGA, FGB, FGF21, FGFRL1, FGG, FGGY, FGL1, FH, FHIP1B, FITM1, FLVCR2, FMO3, FMO4, FMO5, FNDC4, FNDC5, FOLH1, FOXA1, FOXA2, FOXN3, FOXO1, FOXRED1, FRMD7, FTCD, FTCDNL1, FUCA1, FUOM, FXN, FXYD1, FYB2, FZD4, G0S2, G6PC1, GABARAPL1, GADD45A, GADD45G, GALM, GALP, GALT, GAMT, GAS2, GASK1A, GATB, GATM, GBP7, GC, GCAT, GCC1, GCDH, GCFC2, GCGR, GCH1, GCHFR, GCK, GCKR, GCLC, GCNT2, GCSH, GDA, GDE1, GDF7, GDNF, GDPD4, GFM2, GFOD1, GFOD2, GFRA1, GGACT, GGCX, GHITM, GHR, GID4, GIPC2, GJB1, GJB2, GJC3, GK, GLDC, GLIPR1L2, GLOD5, GLRX, GLRX5, GLS2, GLT1D1, GLTPD2, GLUD1, GLYAT, GLYATL1, GLYATL3, GLYCTK, GMNC, GNAO1, GNAT1, GNE, GNMT, GNPNAT1, GNPTG, GOLT1A, GOT1, GOT2, GPAM, GPAT3, GPD1, GPER1, GPHN, GPLD1, GPN3, GPR155, GPR39, GPR88, GPRC5C, GPT, GPT2, GRAMD1C, GRB14, GREB1L, GREM2, GRHL3, GRHPR, GRIA3, GRIN2B, GRPEL1, GRTP1, GSTA1, GSTA2, GSTK1, GSTO1, GSTZ1, GTF2IRD2, GTF2IRD2B, GTPBP10, GUCD1, GUSB, GYS2, H1-0, H6PD, HAAO, HABP2, HACD3, HACL1, HADH, HADHA, HADHB, HAGH, HAL, HAO1, HAO2, HAPSTR1, HCN3, HDAC6, HDC, HDIP1, HEATR4, HEBP1, HERPUD1, HEY2, HGD, HGFAC, HIBADH, HIBCH, HIGD1A, HJV, HLF, HLX, HMCN2, HMGCL, HMGCR, HMGCS1, HMGCS2, HMGN5, HNF4A, HNMT, HOGA1, HOMER2, HORMAD2, HP, HPD, HPN, HPR, HPX, HRG, HS3ST3B1, HSD11B1, HSD17B10, HSD17B11, HSD17B12, HSD17B13, HSD17B2, HSD17B4, HSD17B6, HSD17B8, HSD3B1, HSD3B2, HSDL2, HSPA9, HYAL1, HYKK, IAPP, ID2, IDH1, IDH2, IDI1, IDNK, IDO2, IFNAR1, IFNLR1, IFT88, IGF1, IGFALS, IGFBP1, IGFBP2, IGFBP4, IGIP, IGSF23, IL13RA1, IL17RC, IL1RN, IL22RA1, IL27, IL6R, ILRUN, IMMP2L, ING1, INPP1, INSIG1, INSR, INTS12, IQCN, IQGAP2, IRF6, IRS1, IRS2, ISCA1, ISOC1, ITGA1, ITIH1, ITIH2, ITIH3, ITIH4, ITM2B, ITPR2, IVD, IYD, IZUMO4, JAKMIP2, JAZF1, KCNB1, KCND3, KCNJ4, KCNJ8, KCNK1, KCNN2, KCTD14, KCTD21, KDM4B, KDM5D, KDM8, KDSR, KHK, KIAA1191, KIAA2012, KICS2, KLB, KLC4, KLF12, KLF15, KLF9, KLHDC10, KLHL26, KLHL32, KLKB1, KMO, KNG1, KRT222, KRTAP5-6, KYAT3, LACTB, LAMP1, LAMP2, LAP3, LAPTM4A, LARP4, LBP, LCAT, LDHD, LDLRAP1, LEAP2, LECT2, LEPR, LGSN, LHPP, LIME1, LIMS2, LIN7A, LIN7C, LINGO4, LIPC, LIPG, LNP1, LOC102724428, LOC102724560, LONP2, LPA, LPIN1, LPIN2, LRCOL1, LRG1, LRP1, LRP5, LRRC2, LRRC28, LRRC3, LRRC51, LRRC8D, LRRFIP2, LRRTM4, LYRM1, LYRM7, MAB21L3, MACO1, MACROD1, MAIP1, MAMDC4, MAN1C1, MAN2B2, MAOA, MAOB, MAP3K13, MAP7, MAPDA, MAPK4, MAPRE3, MARVELD2, MASP1, MASP2, MAT1A, MAT2B, MBD4, MBL2, MBNL3, MCCC1, MCCC2, MCEE, MEAF6, MEP1B, MET, MFAP3L, MFN2, MFSD11, MFSD2A, MGMT, MGST1, MGST2, MIA2, MIA3, MICU1, MIMS2, MINPP1, MIP, MIPEP, MLIP, MLX, MLXIPL, MLYCD, MMAA, MMACHC, MMADHC, MMUT, MOCOS, MOCS1, MOCS2, MOGAT1, MOGAT2, MOV10L1, MPC1, MPDZ, MPLKIP, MPPED1, MPV17L, MRO, MROH2A, MROH8, MRPL16, MRPL19, MRPL34, MRPL39, MRPL44, MRPL46, MRPL49, MRPS22, MRPS31, MSH3, MSMO1, MSRA, MSRB1, MST1, MTARC1, MTARC2, MTCH2, MTHFD1, MTHFS, MTMR10, MTMR4, MTSS1, MTSS2, MTTP, MXI1, MYCL, MYH14, MYO15A, MYO16, MYO1B, MYO7A, MYORG, MYRIP, N4BP2L1, NADK, NADK2, NAGA, NAGLU, NAGS, NAMPT, NAP1L5, NAPA, NARS2, NAT1, NAT2, NAT8, NAXD, NBR1, NCMAP, NDFIP1, NDRG2, NDUFA5, NDUFAF1, NECAB2, NEU4, NFIA, NFIC, NFKBIA, NFS1, NFX1, NFYB, NGEF, NHERF2, NHLRC1, NHSL1, NIPSNAP1, NIPSNAP3A, NIT2, NKIRAS1, NLN, NLRP11, NLRP14, NLRP6, NMD3, NMNAT1, NMRK1, NMT2, NNMT, NOL4, NOP9, NPC1L1, NR0B2, NR1D1, NR1H4, NR1I2, NR1I3, NR5A2, NRBF2, NRDE2, NSMCE3, NSUN2, NSUN6, NT5DC1, NT5E, NTN1, NUBP1, NUBPL, NUDCD2, NUDT12, NUDT13, NUDT16, NUDT6, NUDT7, NUGGC, OAF, OCEL1, OCIAD1, OCIAD2, OGA, OGDHL, OIT3, OLFM2, OMA1, ONECUT2, OPRPN, ORAI3, ORM1, ORM2, ORMDL3, OS9, OSGIN1, OTC, OXER1, OXNAD1, OXSM, P2RX3, PAFAH2, PAH, PAICS, PAIP2, PAIP2B, PALM3, PALMD, PANK1, PANK4, PAOX, PAPPA2, PAPSS2, PAQR9, PARP16, PBLD, PC, PCBD1, PCBD2, PCCA, PCCB, PCDH20, PCGF5, PCGF6, PCK1, PCK2, PCP4L1, PCTP, PDE11A, PDE12, PDE3B, PDE4DIP, PDHX, PDIA5, PDIK1L, PDK2, PDK4, PDLIM2, PDP2, PDSS2, PDXDC1, PDZK1, PEBP1, PEBP4, PECR, PEMT, PEPD, PER1, PEX11A, PEX11G, PEX12, PEX13, PEX14, PEX19, PEX5, PEX7, PFKFB1, PGAP3, PGCKA1, PGLYRP2, PGM1, PGRMC1, PGRMC2, PHAF1, PHF7, PHGR1, PHLPP1, PHYH, PHYHD1, PHYKPL, PI4K2B, PID1, PIGP, PIGR, PIGV, PIK3C2G, PIM1, PINK1, PIPOX, PITPNB, PITPNM2, PIWIL2, PKLR, PLA1A, PLA2G12B, PLCG2, PLEKHG7, PLG, PLGLB1, PLGLB2, PLIN1, PLIN4, PLIN5, PLPBP, PLPP6, PMEL, PMPCB, PNPLA2, PNPLA3, PNPLA4, PNPLA7, PNPO, POLDIP2, POLR3B, POLR3GL, PON1, PON3, POR, PPARA, PPARGC1A, PPCS, PPFIBP2, PPID, PPP1R10, PPP1R1A, PPP1R1C, PPP1R3B, PPP1R3C, PPP1R3G, PPP2R1B, PPP2R5C, PPP4R2, PPP4R4, PRAMEF10, PRAMEF15, PRAMEF2, PRAMEF33, PRAMEF4, PRAP1, PRCP, PRDX3, PRDX6, PRG4, PRKAB2, PRKAG2, PRKCZ, PRLR, PROC, PRODH, PRODH2, PROS1, PROSER2, PROZ, PRPS1, PRR18, PRXL2A, PSAT1, PSD4, PSMD12, PSTPIP2, PTCD2, PTCHD4, PTEN, PTGR1, PTGR2, PTMS, PTP4A1, PTPN3, PTS, PUS10, PUS3, PXDC1, PXMP2, PYGL, PYROXD1, QDPR, QPRT, RAB17, RAB26, RAB8A, RAD54L2, RAF1, RALGPS2, RANBP10, RAP1GDS1, RAPGEF4, RARRES2, RBKS, RBM23, RBM47, RBP4, RBP5, RCAN1, RCL1, RDH10, RDH11, RDH16, RDH5, REEP6, REN, REPS2, RETREG1, RETSAT, RFPL4A, RGN, RGPD2, RHCE, RHOB, RHOU, RIDA, RIOK3, RLIG1, RMC1, RMDN2, RMDN3, RNASE4, RND1, RNF103, RNF128, RNF130, RNF152, RNF170, RNF185, RNLS, ROPN1B, RORA, RORC, RPGRIP1, RPP14, RTL4, RTL9, RTN4, RTP3, RUNDC3B, RWDD2B, RXRA, SAA1, SAA2, SAA2-SAA4, SAA4, SALL1, SAMD4A, SAP30L, SAR1B, SARDH, SAXO4, SBDS, SC5D, SCARB1, SCCPDH, SCD, SCGB2B2, SCML1, SCP2, SCUBE1, SDC1, SDC2, SDC4, SDHA, SDHAF3, SDHB, SDHC, SDHD, SDS, SEC14L2, SEC14L3, SEC16A, SEC16B, SEC61A2, SEC62, SECISBP2, SELENBP1, SELENOI, SELENOO, SELENOP, SEMA4G, SENP8, SEPHS2, SEPSECS, SERP2, SERPINA1, SERPINA10, SERPINA11, SERPINA4, SERPINA5, SERPINA6, SERPINA7, SERPINC1, SERPIND1, SERPINF1, SERPINF2, SERPING1, SERTM2, SETD3, SETD9, SFXN1, SFXN2, SFXN5, SGK2, SGK3, SH2D4A, SH3BGR, SH3BGRL2, SH3BP4, SH3RF2, SHBG, SHD, SHF, SHFL, SHH, SHLD2, SHMT1, SHMT2, SHTN1, SIAE, SIAH2, SIDT2, SIGMAR1, SIK2, SIK3, SIMC1, SIRT3, SIRT5, SKIDA1, SLC10A1, SLC10A5, SLC13A5, SLC15A1, SLC16A1, SLC16A10, SLC16A13, SLC16A2, SLC17A1, SLC17A2, SLC17A3, SLC17A4, SLC19A2, SLC19A3, SLC1A1, SLC1A2, SLC20A2, SLC22A1, SLC22A10, SLC22A2, SLC22A25, SLC22A3, SLC22A7, SLC22A9, SLC23A1, SLC23A2, SLC23A3, SLC25A13, SLC25A15, SLC25A16, SLC25A18, SLC25A20, SLC25A23, SLC25A25, SLC25A27, SLC25A30, SLC25A34, SLC25A37, SLC25A38, SLC25A4, SLC25A42, SLC25A44, SLC25A47, SLC26A1, SLC27A2, SLC27A5, SLC28A1, SLC28A2, SLC2A10, SLC2A12, SLC2A2, SLC2A9, SLC30A1, SLC30A10, SLC31A1, SLC34A1, SLC35B4, SLC35C1, SLC35D1, SLC37A4, SLC38A3, SLC38A4, SLC38A9, SLC39A11, SLC39A14, SLC39A5, SLC39A8, SLC41A2, SLC43A1, SLC44A1, SLC46A3, SLC47A1, SLC51A, SLC66A2, SLC6A1, SLC6A12, SLC6A13, SLC6A16, SLC7A2, SLC7A9, SLC9A8, SLC9B2, SLC9C2, SLCO1A2, SLCO1B1, SLCO2B1, SMAP2, SMARCA1, SMIM13, SMIM14, SMIM19, SMLR1, SMO, SMOC1, SMPD1, SMPDL3A, SNIP1, SNTB1, SNX33, SOCS2, SOD1, SORBS2, SORBS3, SORD, SORL1, SOWAHC, SOX5, SP100, SPAAR, SPACA7, SPDYC, SPDYE12, SPG21, SPP2, SPPL2A, SPRYD4, SPRYD7, SPTBN2, SPTLC3, SPX, SRD5A1, SRD5A2, SRPRA, SRR, SRSF5, SS18L1, ST13, ST3GAL1, ST3GAL6, ST6GAL1, ST6GALNAC6, ST7, STARD10, STARD5, STAT5B, STAT6, STBD1, STEAP3, STIMATE, STK16, STPG3, STRADB, STX1B, STYX, SUCLG2, SUGCT, SULT1A1, SULT1A2, SULT1B1, SULT1E1, SULT2A1, SUMO4, SUOX, SURF4, SVOP, SYAP1, SYBU, SYPL2, SYT7, SYT9, SYTL4, SYVN1, TADA2B, TANGO6, TAPBPL, TAPT1, TAT, TBC1D2, TBL1X, TBX15, TCAIM, TCEA3, TCP10L, TDO2, TDRD15, TECTB, TENT4B, TERB2, TESK2, TEX14, TEX30, TF, TFB2M, TFPI, TFR2, TGDS, TGFBR3, TGFBR3L, THAP5, THNSL1, THPO, THRB, THRSP, TIGD2, TIPE1, TK2, TKFC, TLCD4, TLCD4-RWDD3, TLE1, TLN2, TM2D3, TM4SF4, TM4SF5, TM6SF2, TM7SF2, TM9SF2, TMBIM6, TMCO6, TMED2, TMED5, TMEM123, TMEM131L, TMEM135, TMEM140, TMEM143, TMEM14A, TMEM150C, TMEM170B, TMEM175, TMEM176A, TMEM176B, TMEM192, TMEM205, TMEM220, TMEM230, TMEM25, TMEM252, TMEM254, TMEM53, TMEM59, TMEM82, TMLHE, TMOD1, TMPRSS2, TMPRSS6, TMPRSS9, TMSB4Y, TMT1A, TMT1B, TNFAIP1, TNFRSF1A, TNFSF10, TOB1, TOLLIP, TOR1A, TOR1B, TP53INP2, TPCN2, TPD52L1, TPMT, TPPP2, TPRG1, TPRG1L, TPST2, TRAPPC6B, TREH, TRIM10, TRIM26, TRIM55, TRO, TRPC5, TRPM8, TSC22D3, TSHZ2, TSKU, TSLP, TSPAN31, TSPAN6, TSPAN9, TST, TTBK1, TTC31, TTC36, TTC38, TTC39C, TTLL2, TTPA, TTPAL, TTR, TUBE1, TUT7, TXNDC11, TXNDC15, TXNRD3, TYW1B, UAP1, UBB, UBE2D3, UBE2G2, UBE2QL1, UBIAD1, UBXN10, UBXN8, UFSP2, UGP2, UGT1A1, UGT1A4, UGT1A9, UGT2A1, UGT2B10, UGT2B15, UGT2B17, UGT2B4, UGT2B7, UGT3A1, UNC93A, UPB1, UPP2, UQCRC2, UROC1, USH2A, USP2, USP30, UTY, VAMP3, VAV2, VKORC1, VPS26B, VPS26C, VPS35L, VSNL1, VTI1B, VTN, VXN, WBP1L, WDR59, WNK3, WNT5B, WWOX, XDH, XKR9, XPNPEP2, XPNPEP3, XYLB, YIPF4, YIPF6, ZBED1, ZBTB16, ZC2HC1C, ZCCHC24, ZCWPW1, ZDHHC11B, ZFAND5, ZFP1, ZFPM1, ZFY, ZG16, ZGPAT, ZHX3, ZIC1, ZMYND12, ZNF385B, ZNF684, ZNF717, ZNG1E, ZNRF2
Column: Table2.xlsx-Table_S2-1-Table_S2-1_Clustering_results_of_WGCNA_of_TCGA-LIHC_and_ICGC-LIRI-JP_cohorts_related_to_Figure_1_TCGA-LIHC_co-expressed_clusters

Genes (1875): A1BG, A1CF, AADAC, AADAT, AASS, ABAT, ABCA10, ABCA5, ABCA6, ABCA8, ABCA9, ABCB1, ABCB11, ABCB4, ABCB7, ABCC11, ABCC2, ABCC3, ABCC6, ABCC9, ABCD4, ABCG2, ABCG5, ABCG8, ABHD10, ABHD14B, ABHD15, ABHD6, ABLIM3, ABTB3, ACAA1, ACAA2, ACACB, ACAD10, ACAD11, ACAD8, ACADL, ACADM, ACADS, ACADSB, ACAT1, ACAT2, ACBD4, ACE2, ACKR2, ACMSD, ACO1, ACOT1, ACOT12, ACOT13, ACOT2, ACOT4, ACOT6, ACOX1, ACOX2, ACOX3, ACR, ACSF2, ACSL1, ACSL5, ACSM1, ACSM2A, ACSM2B, ACSM3, ACSM5, ACSS2, ACSS3, ACTR3C, ACTRT3, ACVR1C, ACY1, ACY3, ACYP2, ADAMTS17, ADAMTSL4, ADCY1, ADCY10, ADCY9, ADGRA3, ADGRG7, ADGRV1, ADH1A, ADH1B, ADH1C, ADH4, ADH5, ADH6, ADH7, ADHFE1, ADI1, ADIPOR2, ADK, ADRA1A, ADRA1B, ADRA2B, ADRB1, ADRB2, ADSS1, AFF4, AFM, AFMID, AGL, AGMAT, AGMO, AGPAT3, AGT, AGTR1, AGXT, AGXT2, AHSG, AIFM1, AIG1, AK3, AK4, AKAP1, AKAP3, AKR1A1, AKR1C4, AKR1C8, AKR1D1, AKR7A3, AKT2, AKTIP, ALAD, ALAS1, ALB, ALDH1A1, ALDH1B1, ALDH1L1, ALDH2, ALDH3A2, ALDH4A1, ALDH5A1, ALDH6A1, ALDH7A1, ALDH8A1, ALDH9A1, ALDOB, ALDOC, ALG9, ALPL, AMBP, AMDHD1, AMFR, AMN, AMT, AMY2B, ANG, ANGPTL3, ANGPTL4, ANGPTL6, ANKH, ANKRD24, ANKRD35, ANKRD46, ANKS4B, ANO1, ANPEP, ANXA10, ANXA6, ANXA7, AOX1, AP3S2, AP4S1, APBA1, APBB3, APCS, APMAP, APOA1, APOA2, APOA5, APOB, APOC1, APOC2, APOC3, APOC4, APOE, APOF, APOH, APOL1, APOL5, APOL6, APOM, AQP11, AQP7, AQP9, AR, ARG1, ARHGAP35, ARHGEF10L, ARHGEF26, ARHGEF37, ARID3C, ARK2C, ARL4D, ARL6IP1, ARLN, ARMC5, ARPP21, ARRDC4, ARSA, ARSD, ASAH2, ASAH2B, ASB13, ASB4, ASB9, ASCL1, ASGR1, ASGR2, ASL, ASMTL, ASPA, ASPDH, ASS1, ASXL3, ATF5, ATF6, ATF7IP2, ATG2A, ATG4A, ATG4C, ATOH8, ATP2B2, ATP6V0E2, ATPAF1, ATXN3, ATXN7L1, AUH, AUTS2, AVPI1, AVPR1A, AZGP1, BAAT, BAIAP2, BAIAP3, BANP, BBOF1, BBOX1, BCAS2, BCAS3, BCHE, BCKDHB, BCKDK, BCL2L10, BCL2L13, BCO2, BDH1, BDH2, BHMT, BHMT2, BKGD, BLCAP, BLVRB, BMERB1, BNIP3, BOK, BORCS7, BPHL, BSDC1, BTD, BTNL9, C10orf143, C11orf71, C16orf46, C16orf95, C16orf96, C17orf107, C18orf32, C19orf12, C1D, C1R, C1RL, C1S, C1orf115, C1orf21, C2, C2orf42, C2orf72, C3, C3orf85, C4A, C4B, C4BPA, C4BPB, C5, C6, C8A, C8B, C8G, C9, CA13, CA14, CA2, CA4, CA5A, CABLES1, CADM1, CALCOCO2, CALML3, CALML4, CAMK1, CAPN5, CARMIL3, CASP9, CAT, CATSPERE, CBLN3, CBR1, CBR4, CBS, CBX7, CCDC125, CCDC152, CCDC177, CCDC187, CCDC196, CCDC25, CCDC28A, CCDC38, CCDC69, CCDC7, CCDC71L, CCDC90B, CCL14, CCL15, CCL16, CCNG1, CCNY, CCPG1, CCS, CCT6B, CD14, CD1D, CD300LG, CD302, CD81, CDA, CDADC1, CDC14B, CDC37L1, CDH2, CDH23, CDHR5, CDKN1B, CDNF, CDO1, CEACAM1, CECR2, CEP20, CERS4, CES1, CES2, CES3, CES4A, CES5A, CFAP20, CFAP57, CFAP68, CFAP70, CFB, CFH, CFHR1, CFHR2, CFHR3, CFHR4, CFHR5, CFI, CFL2, CGN, CGNL1, CHAD, CHDH, CHN2, CHP1, CHPT1, CHRNA4, CHRNB1, CHTF8, CIAO2A, CIBAR1, CIDEB, CISH, CLCN1, CLCN5, CLDN1, CLDN12, CLDN14, CLDN23, CLMN, CLN5, CLPB, CLPX, CLTRN, CLU, CLXN, CLYBL, CMAS, CMBL, CMPK1, CMTM8, CNDP1, CNDP2, CNGA1, CNIH1, CNKSR2, CNKSR3, CNNM3, CNST, CNTLN, COA7, COBL, COBLL1, COG8, COL18A1, COL5A3, COPS4, COPZ2, COQ10A, COQ10B, COQ5, COQ6, COX15, COX18, COX6A2, CP, CPB2, CPEB3, CPED1, CPN1, CPN2, CPNE6, CPS1, CPT1A, CPT2, CRADD, CRAT, CRBN, CRCP, CREB3L3, CREG1, CREM, CROCC2, CROT, CRPPA, CRY2, CRYL1, CRYM, CRYZ, CSAD, CTCFL, CTH, CTNNA3, CTPS1, CTSF, CTSO, CTXND1, CUL1, CUX2, CWH43, CXADR, CXCL2, CXorf66, CYB5A, CYB5D2, CYP11A1, CYP1A1, CYP1A2, CYP20A1, CYP26A1, CYP27A1, CYP2A13, CYP2A6, CYP2A7, CYP2B6, CYP2C18, CYP2C19, CYP2C8, CYP2C9, CYP2D6, CYP2J2, CYP39A1, CYP3A4, CYP3A43, CYP3A5, CYP3A7, CYP46A1, CYP4A11, CYP4A22, CYP4F11, CYP4F12, CYP4F2, CYP4F3, CYP4V2, CYP4X1, CYP4Z1, CYP7A1, CYP7B1, CYP8B1, CYTH1, DAB1, DAO, DBH, DBT, DCAF11, DCAF6, DCXR, DDAH1, DDC, DDI2, DDO, DDT, DDX24, DDX25, DDX3Y, DECR1, DECR2, DEFB132, DELE1, DEMA1, DENND2C, DEPDC5, DEPDC7, DERA, DEXI, DGAT2, DGCR6L, DGLUCY, DHCR24, DHCR7, DHODH, DHRS1, DHRS12, DHRS3, DHRS4, DHRS4L2, DHTKD1, DHX58, DIAPH1, DIO1, DIPK1A, DIRAS3, DISP1, DLD, DLEC1, DLG2, DLST, DMAC2L, DMGDH, DMRTA1, DNAH6, DNAJA2, DNAJA3, DNAJB9, DNAJC12, DNAJC16, DNAJC19, DNAJC22, DNAJC25, DNAJC28, DNASE1L3, DNMBP, DNMT3L, DORIP1, DPF3, DPP4, DPYS, DSG1, DTD2, DUSP10, DUSP16, DUSP3, DYNLL2, DYNLT3, DYNLT4, EAPP, EBPL, ECH1, ECHDC1, ECHDC2, ECHDC3, ECHS1, ECI2, ECM2, EFHD1, EFNA2, EHHADH, EI24, EID1, EIF2S1, EIF4EBP2, EIF4G1, EIF5, ELAC1, ELFN1, ELL2, ELMO1, ELOA, ELOVL2, ELOVL6, ELP2, ELP3, EMP2, ENDOG, ENO3, ENOSF1, ENPEP, ENPP1, ENPP7, ENTPD5, ENTPD8, EPB41L4B, EPHA1, EPHX1, EPHX2, EPM2A, ERG28, ERGIC1, ERICH3, ERLIN1, ERMAP, ERO1B, ERRFI1, ESD, ESPN, ESR1, ESRP2, ESYT1, ETFA, ETFBKMT, ETFDH, ETFRF1, ETHE1, ETNK2, ETNPPL, EVA1A, EVPLL, EXOC3L4, F10, F11, F12, F13B, F2, F5, F7, F8, F9, FAABTP, FAAH, FABP1, FADS6, FAH, FAHD1, FAHD2A, FAM114A1, FAM117A, FAM13A, FAM149A, FAM151A, FAM177A1, FAM184A, FAM185A, FAM186B, FAM20A, FAM20C, FAM227B, FAM47E, FAM76A, FAM9B, FANCC, FAS, FASN, FAXDC2, FBLN7, FBP1, FBXO15, FBXO25, FBXO33, FBXO48, FBXO7, FCAMR, FCGRT, FDX1, FECH, FETUB, FGA, FGB, FGF21, FGFRL1, FGG, FGGY, FGL1, FH, FHIP1B, FITM1, FLVCR2, FMO3, FMO4, FMO5, FNDC4, FNDC5, FOLH1, FOXA1, FOXA2, FOXN3, FOXO1, FOXRED1, FRMD7, FTCD, FTCDNL1, FUCA1, FUOM, FXN, FXYD1, FYB2, FZD4, G0S2, G6PC1, GABARAPL1, GADD45A, GADD45G, GALM, GALP, GALT, GAMT, GAS2, GASK1A, GATB, GATM, GBP7, GC, GCAT, GCC1, GCDH, GCFC2, GCGR, GCH1, GCHFR, GCK, GCKR, GCLC, GCNT2, GCSH, GDA, GDE1, GDF7, GDNF, GDPD4, GFM2, GFOD1, GFOD2, GFRA1, GGACT, GGCX, GHITM, GHR, GID4, GIPC2, GJB1, GJB2, GJC3, GK, GLDC, GLIPR1L2, GLOD5, GLRX, GLRX5, GLS2, GLT1D1, GLTPD2, GLUD1, GLYAT, GLYATL1, GLYATL3, GLYCTK, GMNC, GNAO1, GNAT1, GNE, GNMT, GNPNAT1, GNPTG, GOLT1A, GOT1, GOT2, GPAM, GPAT3, GPD1, GPER1, GPHN, GPLD1, GPN3, GPR155, GPR39, GPR88, GPRC5C, GPT, GPT2, GRAMD1C, GRB14, GREB1L, GREM2, GRHL3, GRHPR, GRIA3, GRIN2B, GRPEL1, GRTP1, GSTA1, GSTA2, GSTK1, GSTO1, GSTZ1, GTF2IRD2, GTF2IRD2B, GTPBP10, GUCD1, GUSB, GYS2, H1-0, H6PD, HAAO, HABP2, HACD3, HACL1, HADH, HADHA, HADHB, HAGH, HAL, HAO1, HAO2, HAPSTR1, HCN3, HDAC6, HDC, HDIP1, HEATR4, HEBP1, HERPUD1, HEY2, HGD, HGFAC, HIBADH, HIBCH, HIGD1A, HJV, HLF, HLX, HMCN2, HMGCL, HMGCR, HMGCS1, HMGCS2, HMGN5, HNF4A, HNMT, HOGA1, HOMER2, HORMAD2, HP, HPD, HPN, HPR, HPX, HRG, HS3ST3B1, HSD11B1, HSD17B10, HSD17B11, HSD17B12, HSD17B13, HSD17B2, HSD17B4, HSD17B6, HSD17B8, HSD3B1, HSD3B2, HSDL2, HSPA9, HYAL1, HYKK, IAPP, ID2, IDH1, IDH2, IDI1, IDNK, IDO2, IFNAR1, IFNLR1, IFT88, IGF1, IGFALS, IGFBP1, IGFBP2, IGFBP4, IGIP, IGSF23, IL13RA1, IL17RC, IL1RN, IL22RA1, IL27, IL6R, ILRUN, IMMP2L, ING1, INPP1, INSIG1, INSR, INTS12, IQCN, IQGAP2, IRF6, IRS1, IRS2, ISCA1, ISOC1, ITGA1, ITIH1, ITIH2, ITIH3, ITIH4, ITM2B, ITPR2, IVD, IYD, IZUMO4, JAKMIP2, JAZF1, KCNB1, KCND3, KCNJ4, KCNJ8, KCNK1, KCNN2, KCTD14, KCTD21, KDM4B, KDM5D, KDM8, KDSR, KHK, KIAA1191, KIAA2012, KICS2, KLB, KLC4, KLF12, KLF15, KLF9, KLHDC10, KLHL26, KLHL32, KLKB1, KMO, KNG1, KRT222, KRTAP5-6, KYAT3, LACTB, LAMP1, LAMP2, LAP3, LAPTM4A, LARP4, LBP, LCAT, LDHD, LDLRAP1, LEAP2, LECT2, LEPR, LGSN, LHPP, LIME1, LIMS2, LIN7A, LIN7C, LINGO4, LIPC, LIPG, LNP1, LONP2, LPA, LPIN1, LPIN2, LRCOL1, LRG1, LRP1, LRP5, LRRC2, LRRC28, LRRC3, LRRC51, LRRC8D, LRRFIP2, LRRTM4, LYRM1, LYRM7, MAB21L3, MACO1, MACROD1, MAIP1, MAMDC4, MAN1C1, MAN2B2, MAOA, MAOB, MAP3K13, MAP7, MAPDA, MAPK4, MAPRE3, MARVELD2, MASP1, MASP2, MAT1A, MAT2B, MBD4, MBL2, MBNL3, MCCC1, MCCC2, MCEE, MEAF6, MEP1B, MET, MFAP3L, MFN2, MFSD11, MFSD2A, MGMT, MGST1, MGST2, MIA2, MIA3, MICU1, MIMS2, MINPP1, MIP, MIPEP, MLIP, MLX, MLXIPL, MLYCD, MMAA, MMACHC, MMADHC, MMUT, MOCOS, MOCS1, MOCS2, MOGAT1, MOGAT2, MOV10L1, MPC1, MPDZ, MPLKIP, MPPED1, MPV17L, MRO, MROH2A, MROH8, MRPL16, MRPL19, MRPL34, MRPL39, MRPL44, MRPL46, MRPL49, MRPS22, MRPS31, MSH3, MSMO1, MSRA, MSRB1, MST1, MT-ATP6, MT-ATP8, MT-CO1, MT-CO2, MT-CO3, MT-CYB, MT-ND1, MT-ND2, MT-ND3, MT-ND4, MT-ND4L, MT-ND5, MT-ND6, MTARC1, MTARC2, MTCH2, MTHFD1, MTHFS, MTMR10, MTMR4, MTSS1, MTSS2, MTTP, MXI1, MYCL, MYH14, MYO15A, MYO16, MYO1B, MYO7A, MYORG, MYRIP, N4BP2L1, NADK, NADK2, NAGA, NAGLU, NAGS, NAMPT, NAP1L5, NAPA, NARS2, NAT1, NAT2, NAT8, NAXD, NBR1, NCMAP, NDFIP1, NDRG2, NDUFA5, NDUFAF1, NECAB2, NEU4, NFIA, NFIC, NFKBIA, NFS1, NFX1, NFYB, NGEF, NHERF2, NHLRC1, NHSL1, NIPSNAP1, NIPSNAP3A, NIT2, NKIRAS1, NLN, NLRP11, NLRP14, NLRP6, NMD3, NMNAT1, NMRK1, NMT2, NNMT, NOL4, NOP9, NPC1L1, NR0B2, NR1D1, NR1H4, NR1I2, NR1I3, NR5A2, NRBF2, NRDE2, NSMCE3, NSUN2, NSUN6, NT5DC1, NT5E, NTN1, NUBP1, NUBPL, NUDCD2, NUDT12, NUDT13, NUDT16, NUDT6, NUDT7, NUGGC, OAF, OCEL1, OCIAD1, OCIAD2, OGA, OGDHL, OIT3, OLFM2, OMA1, ONECUT2, OPRPN, ORAI3, ORM1, ORM2, ORMDL3, OS9, OSGIN1, OTC, OXER1, OXNAD1, OXSM, P2RX3, PAFAH2, PAH, PAICS, PAIP2, PAIP2B, PALM3, PALMD, PANK1, PANK4, PAOX, PAPPA2, PAPSS2, PAQR9, PARP16, PBLD, PC, PCBD1, PCBD2, PCCA, PCCB, PCDH20, PCGF5, PCGF6, PCK1, PCK2, PCP4L1, PCTP, PDE11A, PDE12, PDE3B, PDE4DIP, PDHX, PDIA5, PDIK1L, PDK2, PDK4, PDLIM2, PDP2, PDSS2, PDXDC1, PDZK1, PEBP1, PEBP4, PECR, PEMT, PEPD, PER1, PEX11A, PEX11G, PEX12, PEX13, PEX14, PEX19, PEX5, PEX7, PFKFB1, PGAP3, PGCKA1, PGLYRP2, PGM1, PGRMC1, PGRMC2, PHAF1, PHF7, PHGR1, PHLPP1, PHYH, PHYHD1, PHYKPL, PI4K2B, PID1, PIGP, PIGR, PIGV, PIK3C2G, PIM1, PINK1, PIPOX, PITPNB, PITPNM2, PIWIL2, PKLR, PLA1A, PLA2G12B, PLCG2, PLEKHG7, PLG, PLGLB1, PLGLB2, PLIN1, PLIN4, PLIN5, PLPBP, PLPP6, PMEL, PMPCB, PNPLA2, PNPLA3, PNPLA4, PNPLA7, PNPO, POLDIP2, POLR3B, POLR3GL, PON1, PON3, POR, PPARA, PPARGC1A, PPCS, PPFIBP2, PPID, PPP1R10, PPP1R1A, PPP1R1C, PPP1R3B, PPP1R3C, PPP1R3G, PPP2R1B, PPP2R5C, PPP4R2, PPP4R4, PRAMEF10, PRAMEF15, PRAMEF2, PRAMEF33, PRAMEF4, PRAP1, PRCP, PRDX3, PRDX6, PRG4, PRKAB2, PRKAG2, PRKCZ, PRLR, PROC, PRODH, PRODH2, PROS1, PROSER2, PROZ, PRPS1, PRR18, PRXL2A, PSAT1, PSD4, PSMD12, PSTPIP2, PTCD2, PTCHD4, PTEN, PTGR1, PTGR2, PTMS, PTP4A1, PTPN3, PTS, PUS10, PUS3, PXDC1, PXMP2, PYGL, PYROXD1, QDPR, QPRT, RAB17, RAB26, RAB8A, RAD54L2, RAF1, RALGPS2, RANBP10, RAP1GDS1, RAPGEF4, RARRES2, RBKS, RBM23, RBM47, RBP4, RBP5, RCAN1, RCL1, RDH10, RDH11, RDH16, RDH5, REEP6, REN, REPS2, RETREG1, RETSAT, RFPL4A, RGN, RGPD2, RHCE, RHOB, RHOU, RIDA, RIOK3, RLIG1, RMC1, RMDN2, RMDN3, RNASE4, RND1, RNF103, RNF128, RNF130, RNF152, RNF170, RNF185, RNLS, ROPN1B, RORA, RORC, RPGRIP1, RPP14, RTL4, RTL9, RTN4, RTP3, RUNDC3B, RWDD2B, RXRA, SAA1, SAA2, SAA2-SAA4, SAA4, SALL1, SAMD4A, SAP30L, SAR1B, SARDH, SAXO4, SBDS, SC5D, SCARB1, SCCPDH, SCD, SCGB2B2, SCML1, SCP2, SCUBE1, SDC1, SDC2, SDC4, SDHA, SDHAF3, SDHB, SDHC, SDHD, SDS, SEC14L2, SEC14L3, SEC16A, SEC16B, SEC61A2, SEC62, SECISBP2, SELENBP1, SELENOI, SELENOO, SELENOP, SEMA4G, SENP8, SEPHS2, SEPSECS, SERP2, SERPINA1, SERPINA10, SERPINA11, SERPINA4, SERPINA5, SERPINA6, SERPINA7, SERPINC1, SERPIND1, SERPINF1, SERPINF2, SERPING1, SERTM2, SETD3, SETD9, SFXN1, SFXN2, SFXN5, SGK2, SGK3, SH2D4A, SH3BGR, SH3BGRL2, SH3BP4, SH3RF2, SHBG, SHD, SHF, SHFL, SHH, SHLD2, SHMT1, SHMT2, SHTN1, SIAE, SIAH2, SIDT2, SIGMAR1, SIK2, SIK3, SIMC1, SIRT3, SIRT5, SKIDA1, SLC10A1, SLC10A5, SLC13A5, SLC15A1, SLC16A1, SLC16A10, SLC16A13, SLC16A2, SLC17A1, SLC17A2, SLC17A3, SLC17A4, SLC19A2, SLC19A3, SLC1A1, SLC1A2, SLC20A2, SLC22A1, SLC22A10, SLC22A2, SLC22A25, SLC22A3, SLC22A7, SLC22A9, SLC23A1, SLC23A2, SLC23A3, SLC25A13, SLC25A15, SLC25A16, SLC25A18, SLC25A20, SLC25A23, SLC25A25, SLC25A27, SLC25A30, SLC25A34, SLC25A37, SLC25A38, SLC25A4, SLC25A42, SLC25A44, SLC25A47, SLC26A1, SLC27A2, SLC27A5, SLC28A1, SLC28A2, SLC2A10, SLC2A12, SLC2A2, SLC2A9, SLC30A1, SLC30A10, SLC31A1, SLC34A1, SLC35B4, SLC35C1, SLC35D1, SLC37A4, SLC38A3, SLC38A4, SLC38A9, SLC39A11, SLC39A14, SLC39A5, SLC39A8, SLC41A2, SLC43A1, SLC44A1, SLC46A3, SLC47A1, SLC51A, SLC66A2, SLC6A1, SLC6A12, SLC6A13, SLC6A16, SLC7A2, SLC7A9, SLC9A8, SLC9B2, SLC9C2, SLCO1A2, SLCO1B1, SLCO2B1, SMAP2, SMARCA1, SMIM13, SMIM14, SMIM19, SMLR1, SMO, SMOC1, SMPD1, SMPDL3A, SNIP1, SNTB1, SNX33, SOCS2, SOD1, SOD2, SORBS2, SORBS3, SORD, SORL1, SOWAHC, SOX5, SP100, SPAAR, SPACA7, SPDYC, SPDYE12, SPG21, SPP2, SPPL2A, SPRYD4, SPRYD7, SPTBN2, SPTLC3, SPX, SRD5A1, SRD5A2, SRPRA, SRR, SRSF5, SS18L1, ST13, ST3GAL1, ST3GAL6, ST6GAL1, ST6GALNAC6, ST7, STARD10, STARD5, STAT5B, STAT6, STBD1, STEAP3, STIMATE, STK16, STPG3, STRADB, STX1B, STYX, SUCLG2, SUGCT, SULT1A1, SULT1A2, SULT1B1, SULT1E1, SULT2A1, SUMO4, SUOX, SURF4, SVOP, SYAP1, SYBU, SYPL2, SYT7, SYT9, SYTL4, SYVN1, TADA2B, TANGO6, TAPBPL, TAPT1, TAT, TBC1D2, TBL1X, TBX15, TCAIM, TCEA3, TCP10L, TDO2, TDRD15, TECTB, TENT4B, TERB2, TESK2, TEX14, TEX30, TF, TFB2M, TFPI, TFR2, TGDS, TGFBR3, TGFBR3L, THAP5, THNSL1, THPO, THRB, THRSP, TIGD2, TIPE1, TK2, TKFC, TLCD4, TLCD4-RWDD3, TLE1, TLN2, TM2D3, TM4SF4, TM4SF5, TM6SF2, TM7SF2, TM9SF2, TMBIM6, TMCO6, TMED2, TMED5, TMEM123, TMEM131L, TMEM135, TMEM140, TMEM143, TMEM14A, TMEM150C, TMEM170B, TMEM175, TMEM176A, TMEM176B, TMEM192, TMEM205, TMEM220, TMEM230, TMEM25, TMEM252, TMEM254, TMEM53, TMEM59, TMEM82, TMLHE, TMOD1, TMPRSS2, TMPRSS6, TMPRSS9, TMSB4Y, TMT1A, TMT1B, TNFAIP1, TNFRSF1A, TNFSF10, TOB1, TOLLIP, TOR1A, TOR1B, TP53INP2, TPCN2, TPD52L1, TPMT, TPPP2, TPRG1, TPRG1L, TPST2, TRAPPC6B, TREH, TRIM10, TRIM26, TRIM55, TRO, TRPC5, TRPM8, TSC22D3, TSHZ2, TSKU, TSLP, TSPAN31, TSPAN6, TSPAN9, TST, TTBK1, TTC31, TTC36, TTC38, TTC39C, TTLL2, TTPA, TTPAL, TTR, TUBE1, TUT7, TXNDC11, TXNDC15, TXNRD3, TYW1B, UAP1, UBB, UBE2D3, UBE2G2, UBE2QL1, UBIAD1, UBXN10, UBXN8, UFSP2, UGP2, UGT1A1, UGT1A4, UGT1A9, UGT2A1, UGT2B10, UGT2B15, UGT2B17, UGT2B4, UGT2B7, UGT3A1, UNC93A, UPB1, UPP2, UQCRC2, UROC1, USH2A, USP2, USP30, UTY, VAMP3, VAV2, VKORC1, VPS26B, VPS26C, VPS35L, VSNL1, VTI1B, VTN, VXN, WBP1L, WDR59, WNK3, WNT5B, WWOX, XDH, XKR9, XPNPEP2, XPNPEP3, XYLB, YIPF4, YIPF6, ZBED1, ZBTB16, ZC2HC1C, ZCCHC24, ZCWPW1, ZDHHC11B, ZFAND5, ZFP1, ZFPM1, ZFY, ZG16, ZGPAT, ZHX3, ZIC1, ZMYND12, ZNF385B, ZNF684, ZNF717, ZNG1E, ZNRF2
Column: Table2.xlsx-Table_S2-1-Unnamed_1

Paper: PMC11649653 (part 1 of 19)
